Paper: PMC8986831
Gene lists read by software from the paper's tables and supplementary files (Rummagene). Names were converted to human gene symbols, whatever the organism studied; row order is not kept.

Column: v1.xml-Table_1-Enzyme_orTransporter
Genes (25): ADH1A, ADH1B, ADH1C, ALDH1A1, CES1, CYP1A2, CYP2A6, CYP2B6, CYP2C19, CYP2C8, CYP2C9, CYP2D6, CYP2E1, CYP3A4, CYP3A5, FMO3, SLCO1B3, SULT1A3, SULT1B1, UGT1A1, UGT1A4, UGT1A6, UGT1A9, UGT2B17, UGT2B7
